Source: Rummagene, which extracts columns of genes from supplementary tables. Genes are given as human symbols even where the study used another organism, and not in the table's order.

Genes (7): COX4I1, FIS1, OPA1, PPARGC1A, SIRT1, SIRT3, TFAM
Column: nihms835638.nxml--Unnamed_0
Caption: potential defects in mitochondrial fission and fusion respectively in SQ adipose from MUO monkeys (**Table 3**)  Subcutaneous adipose tissue mitochondrial protein quantifications by immunoblot of biopsy tissue collected from MHO and MUO vervet monkeysFIS1DRP1OPA1Mfn1Mfn2PorinCOXIVPGC1SIRT1SIRT3TFAM

Paper: PMC5373959
